Gene lists read by software from the paper's tables and supplementary files (Rummagene). Names were converted to human gene symbols, whatever the organism studied; row order is not kept.

Genes (707): RPS6KA4, TP53, BTK, AK5, CAMK2D, LTK, MAPK8IP2, CDKN2A, MAPK7, STK26, ERBB4, CDC42BPB, DTYMK, PAK4, FLT4, BAX, PIP4K2A, PKLR, EPHB3, WIPI2, EIF2AK1, PIM1, SRPK2, RYK, ATG16L2, CDKN1A, CSNK1G1, CLK4, BCR, ADCK5, PCK1, GRK6, PIK3C2A, EPHB2, PICK1, CALM2, MAP3K14, LRRK1, SPHK1, AKAP8L, EIF2AK4, COQ8B, BMPR1B, PANK4, GSK3A, CDC42BPA, NEK7, MET, ERN2, PHKG1, CILK1, PRKACA, MAPK15, HUNK, PLK1, UVRAG, PBK, NRGN, PIK3R4, ATG12, PAK6, FLT3LG, AKT2, STK3, CDKL3, CSNK1A1, TWF1, HTT, GKAP1, DAPK3, BECN1, FGFR3, STK10, RAF1, CDK10, PIK3C2G, MARCKS, CSNK1E, ITPKA, LCK, MAPK12, MAPKAPK5, BMP2K, MKNK1, MAP3K9, YES1, CSNK1G3, EPHA2, PTK7, CDK5R2, SPHK2, PIP4K2C, NUAK2, ELP1, CKB, CDKL4, MAGI3, PRKAG1, GIT2, ATG16L1, MAP3K20, MAP3K6, WNK1, PRKAG3, ULK1, ATG9A, NME3, NEK2, RIOK1, STK24, MAP2K3, NRBP1, CAMK4, SLK, FGFR4, HSP90AA1, EIF4G1, NME1, GRK3, PKIG, FN3KRP, PDK2, BLK, PAK5, UCK2, TEC, TYK2, CDK3, EPHA5, DGKH, STK17A, NTRK2, STK11, CDK18, PI4K2A, TSSK3, PGK1, PIK3R1, MARK4, TTK, PANK1, NUAK1, CKS1B, PDK1, CDK19, SGK2, GCK, ERN1, BMPR2, MAPKAPK2, TRIO, PGK2, CDKN1C, ROCK2, ACVRL1, GALK1, CIB2, AKT3, XYLB, MUSK, THAP12, TIE1, CDK8, SH3KBP1, GK, PHKA2, CHUK, MAP3K2, MAP3K11, PASK, IRAK1BP1, TMEM74, MINK1, AXL, PTEN, STK11IP, STK16, MAP3K13, SIK2, MERTK, CSNK1A1L, CDKN2D, TYROBP, PKN2, PIKFYVE, DOK1, GK2, RIOK2, APP, SGK1, KHK, PRKAB1, PRKD2, ADK, MAST2, VRK3, RPS6KA1, IRAK4, KSR2, TNK2, CIB3, CNKSR1, CHKA, NUCKS1, AURKA, PI4KA, STK32B, EPS8L1, PHKG2, GALK2, ACVR2B, UCKL1, RIOK3, TTBK2, DGKA, WDSUB1, CHEK1, TESK1, EGFR, PDGFRB, PFKL, PRKACG, EEF2K, BCL2L1, STK25, PACSIN1, CAMKK1, ETNK2, EPHA1, CERK, SGK3, SPEG, MAPK3, RET, NEK6, PRKD1, DGKB, TXK, CDK9, MADD, SHPK, ADCK1, MAP3K12, TNK1, ROR1, PDIK1L, FGFR1, SNRK, NEK11, DDR2, MAPK10, STK32C, HCK, STK35, TLK2, IKBKE, MAP4K4, PIK3R5, CALM1, HIPK3, MAP3K3, CDC42BPG, RPS6KL1, CKM, SRMS, NEK9, PHKA1, PRKG2, GRK1, STK31, TGFBR1, GAK, MAP4K3, PIK3CB, MAPK6, PACSIN3, MAP3K7, STK39, PKM, ACVR2A, EPHA7, AKAP8, DYRK4, MAPK11, CTSS, PLK2, ERBB2, BCKDK, DAPK2, PI4KB, HSPB8, MAGI1, WNK3, DGKZ, MAP3K8, CAVIN3, ROCK1, PIM2, GABARAPL2, MELK, PAK3, CASK, PANK3, MAP3K4, DDR1, HIPK2, MAPK8IP1, SMG1, PACSIN2, MOS, TNNI3K, DMPK, MARK1, SRC, GABARAPL1, GABARAP, CKMT2, CLK3, PRKAA2, TK1, WNK4, LRRK2, VRK2, ATR, MAPKBP1, MAP3K5, TAOK1, ATG10, CAMK1D, MAP3K10, DYRK3, MST1R, FER, FES, EPHB4, ERBB3, AK2, PTK2, PAK1, CSNK1D, ALK, NEK3, CDC42SE2, TK2, DYRK2, PIK3CG, ULK4, PHKB, PFKFB4, PTK2B, LMTK1, RIPK1, SQSTM1, MAP4K5, PRP4K, NRK, RB1CC1, PRKG1, ARHGAP26, MAP2K5, CDK17, PRKCQ, SRPK1, EVA1A, ATG4C, CALM3, TGFBR2, TRAF3IP3, IKBKG, PDK3, CHEK2, CDKL5, LYN, PKMYT1, UHMK1, BNIP3, PRKX, PDPK1, AKAP13, UCK1, PIK3CD, STK4, ATG9B, CSNK2A2, MAK, ATG13, KIDINS220, BUB1, PDLIM5, ZAP70, LMTK2, ROR2, WNK2, PRKACB, PAK2, AK3, RIPK2, PRKCZ, RPS6KA5, CDK12, MAPK14, CAMK1G, AAK1, MAP2K7, TSKS, DGKD, TAOK2, MAPK13, RPS6KA3, GNE, WHR1, CDK2, STK38, PTK6, RPS6KA6, CDKL2, PRKRA, BRSK1, DGKG, DCLK1, MARK2, RIPK3, NME7, EPHA4, FGR, ZMYND8, JAK3, PRPS1L1, PIP5K1A, CKS2, ANKK1, CSNK1G2, TNIK, BAK1, NME4, NTRK1, CDK11B, WEE1, IRAK1, IRAK3, ULK3, MARK3, GRK5, PRKAR1A, PRKCE, IBTK, NTRK3, TAB2, ITPKB, PMVK, FCSK, PIK3R2, STK38L, AKAP4, RFK, DYRK1B, MAP4K1, ABL1, BRSK2, CMPK1, DSTYK, PDXK, TESK2, TMPRSS15, CAMKK2, STK32A, BID, MVK, PRKDC, IP6K2, ATG5, ULK2, RPS6KB2, DYRK1A, ATG4B, ZC3HC1, ATG4A, SRPK3, AKAP12, PRKAB2, FLT1, ATG7, SKP1, CDK16, ITPK1, SKP2, PIK3CA, LMTK3, MYLK2, PIP5K1C, NME6, PKN1, CDK5R1, TPK1, MTOR, AKT1, LIMK2, AKAP14, CDK4, NME5, MAP3K1, PRKAR1B, STK33, DRAM1, PSKH1, CSNK2A1, FASTK, PI4K2B, AURKAIP1, RPS6KA2, MAPK1, RIPK4, CDK13, DCK, HGS, LATS1, GRK4, CDK7, PLAU, ALPK2, DCLK2, HSPA8, STYK1, PDK4, PIK3C2B, PRKCG, DGUOK, TBK1, MAP2K6, CDK14, MAPK9, DGKI, GIT1, GRK2, ACVR1, CAMK2A, TAB1, CAMK1, CDK6, DGKQ, PFKFB3, CLK1, PKIA, MAST3, PFKP, TSSK2, NEK8, ARAF, PIP5K1B, CINP, PRKCD, DAPK1, CDK20, HK3, CDKN1B, PRKAR2A, AKAP11, AKAP6, FN3K, CAMK2B, ITK, CSNK2B, CDKL1, OXSR1, MAP2K1, MAPK8, GUK1, PRKCI, CDKN2B, RPS6KB1, FRK, TAOK3, EPHB1, STRADA, AK1, RBKS, MAPK4, TLK1, JAK2, MAPK8IP3, GSK3B, HIPK4, ROS1, EIF2AK3, IKBKB, PFKFB1, HK1, DGKE, TTBK1, HIPK1, PNCK, IP6K1, PIK3AP1, KDR, PANK2, DRAM2, KIT, NLK, WIPI1, PKIB, VRK1, MKNK2, MASTL, ILK, MAP1LC3A, JAK1, ETNK1, PRKAA1, ZFYVE1, KSR1, AKAP7, MATK, MAP4K2, FLT3, GRK7, STK17B, MAPKAPK3, ALPK1, IRAK2, SYK, BUB1B, FYN, PRKCA, TGM2, MAP2K4, SORCS3, LIMK1, RPS6KC1, PIK3C3, SBK1, TSSK6, ATG14, MAST4, MAPKAP1, STRADB, AKAP9, PRKAG2, PIK3R3, SNCA, PFKFB2, AURKB, CHKB, EPHA3, HK2, PIP4K2B, GAPDH, TYRO3, PDGFRA, NME2, TP53RK, CDKN2C, TEK, EPHA8, ACVR1B, PRKCB, UGP2, NEK1, ADCK2, ATG3, BCL2, PLK3, STK36, ITPKC, CDK15, PXK, CIT, ABL2, CAMK2G, ACTB, AKAP5, NADK, PRKD3, PKN3, CSK, PRKAR2B, ATM, PSKH2, BMPR1A, BAD, PFKM, AKAP10, ATG4D, CDK5, IP6K3, MAP1LC3B, MYLK, AKAP1, AK7, NAGK, AMBRA1, FGFR2, BMX, BRAF, LAMTOR3, C17orf75, PINK1, AKAP3, PRKCH, LATS2, TWF2, EPHB6, MAP2K2, AURKC, NEK4, EIF2AK2, CLK2, PLK4
Column: mmc2.xlsx-RNAi_screen_data_MK8242_BafA1-Supplemental_Table_3
Caption: microscopy. We quantified EGFP-LC3B-positive AVs and cell counts from confocal images (Figure 3A and **Table S3**)  Table S3. Kinases Mediating p53-Induced Autophagy, Related to Figure 3U2OS EGFP-LC3B cells were seeded in 96-well plates and treated with the indicated siRNAs for 24 h. Cells were treated with MK-8242 for an additional 24 h, and BafA1 added for the last hour. Cells were permeabilized with 0.02% digitonin to release cytosolic LC3, fixed with formaldehyde, and nuclei counterstained. Maximum intensity was calculated from five z-planes, and Object Count (LC3B-II objects), Binary Area (LC3B-II object area), Sum Intensity (LC3B-II objects sum intensity), and Nucleus Count (the number of nuclei) quantified. For each siRNA knockdown, the average LC3B-II intensity per cell and the number of standard deviations (SD) away from the plate average ([well value-plate mean]/plate SD) were calculated, along with Z score (average SD from the mean of both replicates). The most negative Z score genes (siRNAs) proceeded to three additional biological replicate testing, and each gene either validated (Yes) or did not replicate (No). Each validated kinase had to decrease autophagy, average relative intensity per cell, by greater than 50%, calculated from the three biological replicates

Paper: PMC6495467
